Paper: PMC7498599 (part 15 of 24)
Source: Rummagene, which extracts columns of genes from supplementary tables. Genes are given as human symbols even where the study used another organism, and not in the table's order.

Column: 41467_2020_18508_MOESM11_ESM.xlsx-8cell_NFY-Unnamed_1
Caption: they translocate into the nucleus at the early 1-cell stage in mice39 and the 4-to-**8**  Supplementary Data 8
Genes (1863): AAMP, AARS1, AARS2, AASDHPPT, AASS, ABAT, ABCB6, ABCC1, ABHD12, ABHD17B, ABHD4, ABTB2, ACACA, ACACB, ACAD10, ACAP2, ACAT2, ACBD4, ACBD7, ACOT2, ACTL6A, ACTN1, ACTN3, ACVR2A, ACYP1, ADAM9, ADAMTS17, ADARB2, ADGRG7, ADIPOQ, ADK, ADNP2, AFMID, AGAP2, AGFG2, AGO4, AGPAT5, AGR2, AGRN, AIFM1, AIMP2, AIP, AJAP1, AK2, AKAP7, AKIP1, AKR1B1, AKT1S1, AKTIP, ALAD, ALDH16A1, ALDH1A1, ALDH1B1, ALDH3A2, ALDH4A1, ALDH6A1, ALG3, ALKBH2, ALKBH6, ALPK2, ALPK3, AMD1, AMER1, ANAPC11, ANAPC15, ANKRD12, ANKRD16, ANKRD27, ANKRD37, ANKRD39, ANKRD44, ANKRD54, ANKRD9, ANKS3, ANXA9, AP2A1, AP3M1, AP3M2, AP4B1, APH1A, APOO, APPL1, ARAF, ARF4, ARHGAP17, ARHGAP21, ARHGAP26, ARHGAP29, ARHGAP33, ARHGAP5, ARHGEF10, ARHGEF5, ARID4A, ARL16, ARL2, ARL2BP, ARL4D, ARL6IP1, ARL6IP6, ARMC1, ARNT, ARRB1, ARRDC1, ARRDC4, ARSK, ARVCF, ASB15, ASF1A, ASF1B, ASPHD1, ASPM, ASPSCR1, ATF4, ATF7IP, ATF7IP2, ATG2A, ATG4C, ATOSB, ATP1B3, ATP5MC1, ATP6AP1, ATP6V1E2, ATP8B3, AURKA, AURKB, AVPI1, B3GALNT2, B3GALT6, B4GALNT4, B9D2, BABAM1, BAD, BAHD1, BAIAP2, BAMBI, BCAS3, BCAT2, BCKDHB, BCL2L1, BCL2L11, BCL7B, BCLAF3, BDH1, BEND3, BEND5, BHLHE22, BICRAL, BLCAP, BLOC1S1, BLOC1S3, BMAL1, BMP8A, BMPER, BMX, BNIP3L, BOD1L1, BOLA3, BOLL, BORA, BORCS8, BRAP, BRCA1, BRD2, BRD8, BRIP1, BRMS1L, BTBD3, BUB1B, BUD23, CABIN1, CABLES2, CABS1, CACNA1G, CADM1, CALU, CAMKK1, CANX, CAPN1, CARMIL1, CASP2, CASP6, CASZ1, CAT, CATSPER2, CBLN1, CBX5, CBX8, CBY2, CCDC116, CCDC126, CCDC159, CCDC182, CCDC186, CCDC191, CCDC27, CCDC60, CCDC61, CCDC66, CCDC77, CCDC82, CCDC88C, CCHCR1, CCL28, CCN2, CCNA1, CCNA2, CCNB1, CCNB2, CCND1, CCNF, CCNG1, CCNI, CCNJ, CCNJL, CCNYL1, CCT4, CCT6A, CCT6B, CCT7, CD164, CD200R1L, CD5L, CD63, CDA, CDC23, CDC25A, CDC25C, CDC42EP2, CDC45, CDC6, CDC73, CDCA2, CDCA8, CDH1, CDH18, CDH20, CDH3, CDH6, CDK2AP2, CDK5RAP3, CDKL5, CDKN1C, CDKN3, CDNF, CDS2, CELF6, CELSR3, CENPA, CENPF, CENPI, CENPL, CENPM, CENPP, CENPX, CEP131, CEP20, CEP44, CEP55, CEP57, CEP68, CEP89, CERS6, CETN2, CFAP119, CFAP161, CFAP184, CFAP20DC, CFAP36, CFAP43, CFAP90, CGGBP1, CGRRF1, CHAC1, CHCHD3, CHCHD5, CHD1, CHEK2, CHKB, CHRNA3, CHST14, CHTF18, CIART, CIB1, CIC, CIDEB, CIRBP, CITED4, CKM, CKS2, CLEC16A, CLPTM1, CLSPN, CLTA, CLXN, CNBP, CNDP2, CNN3, CNNM2, CNOT1, CNOT3, CNPY3, CNPY4, CNTLN, CNTN1, COIL, COMMD10, COPRS, COPZ1, COQ10B, COQ6, COQ8A, COQ8B, CORO7, COX14, COX6A2, COX8A, CPEB4, CPNE3, CPT1A, CPTP, CPVL, CREB3L2, CREB5, CREBL2, CREBRF, CREG1, CRIP2, CRIPT, CRKL, CRTAC1, CRY1, CRYBG2, CRYGC, CRYGN, CRYZL1, CS, CSKMT, CSTF1, CTBP2, CTDSPL, CTH, CTNNBL1, CTNS, CTPS1, CTSB, CTSL, CTTNBP2NL, CTU2, CUL3, CUTA, CYB561D1, CYB5B, CYCS, CYLD, CYP2J2, CYP2R1, CYP2U1, CYP46A1, CYP4X1, DAAM2, DAG1, DARS2, DBI, DBN1, DBX1, DCAF11, DCAF15, DCAF4, DCDC2, DCLRE1B, DCTN5, DCTPP1, DDA1, DDIT3, DDR2, DDT, DDX19B, DDX4, DDX46, DDX49, DDX50, DDX54, DDX55, DDX56, DEDD2, DEK, DEPDC1, DEPDC1B, DERL2, DERL3, DEXI, DGAT1, DGCR2, DHCR7, DHDH, DHRS7B, DHTKD1, DHX38, DHX9, DICER1, DIMT1, DLGAP5, DLX1, DLX3, DLX6, DMAC2, DMRTC2, DNAI3, DNAJB1, DNAJB11, DNAJB4, DNAJB5, DNAJC17, DNAJC30, DNAJC4, DNAJC5, DNM2, DOHH, DOK6, DOLPP1, DPEP1, DPF1, DPH2, DPH3, DPH6, DPPA3, DPY19L1, DRC10, DRC3, DSTN, DTL, DTWD2, DUS1L, DUSP19, DUSP23, DUSP26, DUSP28, DUSP6, DXO, DYNC1I1, DYNLRB1, E2F1, E2F7, E2F8, EAF2, EBAG9, EBP, ECE1, ECE2, ECT2, EDEM1, EDEM3, EEA1, EEIG1, EFCAB11, EFCAB12, EFNA4, EFNA5, EGLN1, EGR1, EHBP1, EHD1, EHD4, EIF2AK3, EIF3M, EIF4G2, ELAC2, ELAVL1, ELAVL2, ELAVL3, ELK1, ELL2, ELMO1, ELMOD2, ELOVL1, ELOVL3, ELOVL4, ELP4, EMC9, EMCN, EML5, EMX2, ENC1, ENO1, ENOPH1, ENOSF1, ENOX2, ENPP4, ENSA, ENTPD7, EOMES, EPAS1, EPB41L5, EPC2, EPHB2, EPHX1, EPHX3, EPOR, ERC2, ERCC8, ERG28, ERH, ERICH1, ESRRG, ESYT1, ETF1, ETFA, ETFDH, ETV4, EVI5, EXPH5, EYA3, FAABTP, FAAH, FAAP24, FABP5, FADS2, FAHD1, FAM110A, FAM117A, FAM161B, FAM171A1, FAM204A, FAM20B, FAM221A, FAM3C, FAM76B, FANCL, FANCM, FAR1, FARP2, FASTKD3, FBLN7, FBXL16, FBXO11, FBXO2, FBXO24, FBXO6, FBXO8, FCGR2B, FDFT1, FDPS, FDXR, FECH, FER, FEZ2, FGD6, FGFBP3, FGFR2, FGGY, FHIP1B, FIBP, FICD, FIS1, FKBP14, FKBP15, FKBP1A, FKBP1B, FKBP3, FKBP8, FKBPL, FLACC1, FLVCR1, FLYWCH1, FMC1-LUC7L2, FNBP4, FNIP2, FNTB, FOSB, FOXC2, FOXE1, FOXM1, FOXRED1, FPGS, FRMD8, FSTL1, FTL, FUBP1, FUZ, G3BP2, GABRG1, GALNT17, GALR1, GAN, GANAB, GART, GAS2, GAS2L3, GATA6, GATAD2A, GATM, GBA1, GBF1, GBX2, GCA, GCAT, GCDH, GCM1, GDE1, GET4, GFPT2, GFRA1, GGNBP2, GINM1, GINS4, GLB1L, GLCCI1, GLIS1, GLO1, GLRA3, GLRX5, GLS, GLUL, GMPPB, GNA12, GNA14, GNAI2, GNB2, GNG4, GNL1, GOLGA3, GOLPH3L, GOLT1B, GORAB, GOT1, GOT2, GPC3, GPC4, GPN1, GPR108, GPR137, GPR137C, GPR155, GPR3, GPR39, GPX4, GRAMD2A, GRAMD2B, GRHL1, GRHL2, GSK3B, GSTM1, GSTO1, GTF2E1, GTF2F1, GTF2H2, GTF2I, GTF3C5, GTPBP1, GTSE1, GUCY1B1, GYS1, GZF1, H1-4, H2AC11, H2AC21, H2AC25, H2AJ, H2AZ2, H2BC11, H2BC18, H2BC21, H2BC26, H2BC3, H2BC5, H3-3A, H3-4, HABP4, HADH, HAGH, HAPLN1, HAUS3, HAUS7, HBP1, HDAC10, HEATR4, HEMK1, HERC2, HERC5, HESX1, HEXIM1, HEXIM2, HEY1, HEY2, HGH1, HGS, HHAT, HIF3A, HINT2, HIP1, HIPK2, HIRA, HJURP, HJV, HLTF, HLX, HMG20A, HMG20B, HMGB2, HMGB3, HMGCR, HMGCS1, HMGN1, HMGN5, HMMR, HMX1, HNRNPA1, HNRNPAB, HNRNPDL, HNRNPK, HNRNPL, HNRNPR, HNRNPUL1, HNRNPUL2, HOMEZ, HOOK1, HORMAD2, HOXB9, HOXC13, HOXC6, HOXC9, HS3ST3B1, HSCB, HSD17B12, HSD17B2, HSD17B7, HSP90B1, HSPA14, HSPA1A, HSPA1L, HSPA2, HSPA5, HSPA8, HSPA9, HTATIP2, HTR2B, HYAL2, HYCC1, HYKK, HYLS1, HYOU1, IBA57, ID2, ID4, IDH3G, IDI1, IDNK, IER3IP1, IFFO1, IFI27L2, IFT122, IFT140, IFT20, IFT25, IFT27, IFT74, IGFBPL1, IGSF9B, IHO1, IL1RAP, IL6, IL6ST, ILDR1, ILF2, ILF3, ILKAP, IMMP1L, IMMT, IMP4, INA, ING1, INSIG2, INSM1, INSM2, INTS1, INTS11, INTS7, INTU, IP6K1, IPO7, IQCB1, IRF1, IRS2, IRS4, ISCA2, ISL1, ISY1, ITGAE, ITGBL1, ITSN1, IVD, JADE1, JPT1, JRKL, JUN, KANSL1, KANSL1L, KANSL2, KANSL3, KAT6B, KAT7, KATNB1, KBTBD4, KBTBD8, KCNC3, KCNJ10, KCNJ11, KCNJ2, KCNK1, KCNN2, KCNN3, KCNT2, KCTD6, KCTD7, KCTD9, KDM3A, KDM5B, KDM6B, KDM8, KGD4, KHDC3L, KHDRBS2, KHSRP, KIAA1143, KIF11, KIF18A, KIF18B, KIF20A, KIF23, KIF24, KIF2C, KIF4A, KIF5B, KIFBP, KIR3DL2, KLF11, KLF6, KLF7, KLF9, KLHDC10, KLHDC4, KLHL24, KLHL3, KLHL42, KLK13, KLK7, KLK8, KMT2E, KMT5A, KMT5B, KMT5C, KNTC1, KPNA2, KPNA4, KPNB1, KXD1, LAPTM4A, LARP4B, LBR, LCA5, LCLAT1, LCMT1, LDHB, LENG1, LFNG, LGALS4, LGALS8, LHB, LHX1, LIAS, LIN52, LIPA, LMAN1, LMAN2L, LMLN, LPGAT1, LRCH4, LRP8, LRRC14, LRRC19, LRRC20, LRRC42, LRRC45, LRRC49, LRRC74B, LSM14B, LSM5, LTBP4, LYPD4, LYPD6, LYRM2, LYRM9, MAB21L1, MACO1, MAEA, MAEL, MAML1, MAN1A1, MAN2B1, MAP1A, MAP2K1, MAP3K12, MAP3K3, MAP3K7CL, MAP3K9, MARCKS, MARK3, MASTL, MATCAP1, MAU2, MBD4, MBIP, MBNL2, MCCC1, MCCC2, MCEE, MCM10, MCM3, MCM5, MCM6, MDC1, MECP2, MED13L, MED19, MED29, MED30, MEFV, MEGF9, MEIOC, MEIS1, METRN, METTL15, METTL27, MEX3C, MFAP5, MFSD11, MFSD12, MIER3, MIIP, MIPEP, MIS12, MKI67, MKRN3, MLEC, MLLT10, MLXIP, MLYCD, MMAB, MMD, MMP13, MMS19, MN1, MOB1A, MOB1B, MOCS1, MON2, MORC2, MOSPD3, MOV10L1, MPC1, MPHOSPH10, MPHOSPH6, MPHOSPH8, MPL, MPND, MPP7, MPZL1, MRGBP, MRPL18, MRPL32, MRPL40, MRPL41, MRPL51, MRPS12, MRPS17, MRPS18B, MSH2, MSH4, MSH5, MSH6, MSL3, MSMO1, MSRB1, MST1R, MSX2, MTF2, MTFP1, MTFR2, MTHFD1, MTHFD2, MTMR4, MTO1, MTOR, MTR, MTRR, MVD, MVK, MX1, MXD1, MYBL1, MYO1B, MYO1C, MYO5C, MZF1, MZT1, NAA10, NAA11, NAA16, NAA60, NABP1, NABP2, NADK2, NAIF1, NANOS1, NAP1L4, NAPA, NARF, NAV2, NBR1, NCAPD2, NCAPD3, NCAPG, NCAPH, NCOA2, NDE1, NDFIP2, NDST2, NDUFA11, NDUFA6, NDUFAF2, NDUFAF8, NDUFS3, NDUFS5, NDUFV3, NEK2, NEK7, NELL2, NETO2, NEUROD4, NFATC2IP, NFE2L1, NFYA, NFYC, NGRN, NHERF1, NHLRC3, NICN1, NIM1K, NIPBL, NKX3-1, NKX6-1, NLK, NLRP9, NMT1, NNT, NOL8, NONO, NOP56, NPC2, NPR1, NQO1, NQO2, NR1D1, NR2C2, NR3C2, NRDC, NRG3, NSDHL, NSMCE1, NUBP2, NUCKS1, NUCLEOLIN, NUDC, NUDT16L1, NUDT19, NUDT22, NUMB, NUP210L, NUP214, NUP88, NUS1, NXT1, NXT2, OARD1, OAS2, OAZ1, ODAD3, ODF2, ODF2L, OFD1, OGG1, OGT, OIP5, OLA1, OLIG2, ORC3, ORMDL1, ORMDL2, OS9, OSBP, OSBPL5, OSTF1, OTUD5, OTUD6B, OXSR1, P2RX6, P2RY1, P4HB, PABIR2, PACRGL, PACS2, PAF1, PAFAH2, PAICS, PAIP2B, PAK4, PALB2, PALM2AKAP2, PALS1, PANK3, PAPOLA, PARD6B, PARP11, PARS2, PATJ, PAX3, PAX4, PAX5, PBX3, PC, PCBP3, PCDH10, PCDH18, PCDH19, PCF11, PCIF1, PCLAF, PCNA, PCNT, PCSK5, PCYT2, PDCD2, PDCD4, PDCD5, PDE1B, PDE3B, PDE4A, PDE4D, PDE9A, PDIA3, PDIA4, PDIA6, PDIK1L, PDK4, PDP1, PDSS1, PDXP, PDZD11, PDZD8, PEAK1, PEBP1, PEDS1, PER1, PET100, PEX16, PEX2, PFDN6, PFKFB2, PFKFB3, PFKM, PGLYRP3, PGLYRP4, PGM3, PGP, PHB1, PHF1, PHF6, PHKG2, PHLPP2, PHOSPHO1, PHTF2, PIF1, PIGA, PIGF, PIGS, PIH1D1, PIK3C2A, PIK3CB, PIK3R3, PIM2, PIMREG, PIP4P1, PIP5K1A, PIP5KL1, PITPNM1, PITX2, PKD2L1, PKHD1, PKM, PKMYT1, PKP4, PLCD3, PLCG1, PLEKHA8, PLEKHD1, PLEKHF2, PLEKHO2, PLIN5, PLPBP, PLPP1, PMF1, PMS1, PMS2, PNKD, PNKP, PNN, PNPLA6, PNPLA7, PNPO, PNRC2, POC1B, POC5, POGZ, POLD2, POLD3, POLD4, POLDIP3, POLG, POLR1H, POLR3E, POLR3H, POLR3K, POMGNT1, POMT2, PORCN, POU3F3, PPARD, PPAT, PPFIA3, PPFIBP1, PPIA, PPIB, PPIF, PPIP5K1, PPM1D, PPM1G, PPM1J, PPM1K, PPP1R10, PPP1R3B, PPP1R3C, PPP1R3F, PPP1R7, PPP2R5A, PPP2R5D, PPP2R5E, PPP3CA, PPP4C, PPP6R3, PQBP1, PRADC1, PRAME, PRCP, PRDM13, PRDM9, PRKACA, PRKAR1A, PRKCSH, PRMT6, PRMT9, PRNP, PROKR2, PROSER1, PRP4K, PRPF40A, PRPF40B, PRPSAP2, PRR11, PRR15, PRR3, PSAT1, PSMA2, PSMA5, PSMD4, PSME3, PSME3IP1, PSRC1, PSTK, PTCH1, PTMA, PTOV1, PTP4A1, PTPDC1, PTPN1, PTPN18, PTPN6, PTPRR, PWWP2A, PXMP4, PYCR2, QPCTL, QRICH1, QTRT1, QTRT2, RAB11B, RAB1A, RAB2B, RAB39A, RAB3D, RAB40C, RAB6A, RABL3, RAD54B, RALGPS1, RANGRF, RAP2A, RAP2B, RARS2, RASA3, RASSF1, RASSF4, RASSF7, RAVER1, RBL2, RBM10, RBM14, RBM15, RBM27, RBM4, RBM4B, RBM5, RBM8A, RBMXL2, RBPMS2, RCN2, RCN3, RDH11, REC8, RECK, RECQL, RECQL4, RECQL5, REEP1, RFWD3, RFX7, RFXANK, RGS7BP, RGS9BP, RHBG, RHEB, RHNO1, RHOA, RHOBTB3, RHOF, RHPN1, RIC1, RIN3, RITA1, RMND5A, RMND5B, RNF13, RNF181, RNF26, RNF38, RNF40, RNF41, RNF6, RNF7, RNFT2, RNPC3, ROGDI, RORB, RP2, RPA3, RPAIN, RPL13A, RPL14, RPL18A, RPL36A, RPL9, RPLP0, RPLP1, RPLP2, RPN1, RPP38, RPRD2, RPS11, RPS12, RPS16, RPS29, RPS3A, RPS6KA2, RPS6KA5, RPS6KL1, RPUSD1, RPUSD3, RRM2, RRN3, RSPRY1, RSRC2, RSRP1, RSU1, RTL6, RTN2, RTN4, RTRAF, RUBCN, RUFY3, RUMY1, RUNDC3A, RUNDC3B, RUVBL1, RUVBL2, RWDD2A, RWDD4, SACK1D, SAMD4B, SAP130, SAP30BP, SAP30L, SAPCD2, SARNP, SARS2, SAT1, SAXO6, SBDS, SCAI, SCD, SCFD2, SCIN, SCLY, SCML1, SCN1A, SDF2L1, SDF4, SDHAF3, SEC11A, SEC23B, SEL1L, SELENOO, SELENOS, SENP1, SERPINB5, SERTAD3, SESN3, SET, SETD3, SETX, SEZ6L2, SF1, SFR1, SGIP1, SH2D4B, SH3BGR, SH3D19, SHC3, SHC4, SHE, SHOC2, SHPK, SHROOM3, SIGMAR1, SIK2, SIM1, SIMC1, SIX1, SIX5, SIX6, SKA2, SKAP1, SKOR2, SLAIN1, SLC11A2, SLC12A1, SLC13A4, SLC16A10, SLC16A12, SLC16A13, SLC1A1, SLC1A2, SLC1A4, SLC1A5, SLC20A1, SLC25A17, SLC25A25, SLC25A26, SLC25A28, SLC25A29, SLC25A3, SLC25A35, SLC25A37, SLC25A38, SLC25A44, SLC26A6, SLC2A6, SLC2A8, SLC30A1, SLC30A6, SLC30A9, SLC33A1, SLC35G2, SLC39A12, SLC39A9, SLC43A2, SLC46A2, SLC47A2, SLC51A, SLC9A6, SLC9A9, SLC9B2, SLCO4A1, SMAD2, SMAD6, SMAP2, SMC2, SMC5, SMG7, SNAI1, SNAI3, SNCA, SND1, SNRNP25, SNRNP40, SNRPA1, SNRPD2, SNRPF, SNRPG, SNU13, SNUPN, SNX1, SNX25, SON, SORBS1, SORT1, SOX4, SOX6, SP1, SP3, SP4, SP5, SPAG5, SPAG7, SPATA24, SPATA6L, SPCS3, SPDYA, SPDYC, SPINDOC, SPON2, SPOUT1, SPSB3, SPTSSA, SQLE, SREBF1, SREBF2, SRF, SRGAP2, SRM, SRPRA, SRSF2, SRSF3, SRSF6, SSB, SSBP3, SSR4, ST3GAL5, ST8SIA3, STAM, STARD6, STC2, STIM1, STIP1, STK11, STK16, STK35, STK4, STMN4, STON2, STPG1, STRA8, STRAP, STRIP2, STX5, STX6, STXBP5, SUCO, SUGP1, SUMO2, SUN1, SUN2, SUPT4H1, SUPT7L, SYCE3, SYCP3, SYNGAP1, SYNM, TADA2B, TAF15, TAF1A, TAF1B, TAF1C, TAF6, TAF6L, TAF8, TARBP2, TARS2, TBC1D1, TBC1D10A, TBC1D10B, TBC1D15, TBC1D17, TBC1D32, TBX18, TCERG1, TCF19, TCP1, TCTA, TDRD3, TDRD9, TDRKH, TECPR1, TECR, TEF, TENM3, TENT4A, TENT5B, TEPSIN, TERB2, TERF2IP, TESK1, TESK2, TEX101, TEX264, TFB1M, THAP10, THAP9, THG1L, THUMPD2, TICRR, TIFA, TIGAR, TIGD3, TIMM17B, TK1, TLE1, TLE4, TLE6, TM2D2, TM4SF1, TMA7, TMED9, TMEFF2, TMEM167A, TMEM170B, TMEM184C, TMEM200B, TMEM205, TMEM218, TMEM232, TMEM25, TMEM256, TMEM60, TMEM63B, TMEM67, TMEM86A, TMEM97, TMTC4, TMX2, TNFAIP1, TNFRSF13C, TNFRSF18, TNKS, TNPO2, TNPO3, TOB1, TOE1, TOM1L1, TOM1L2, TOMM20L, TOMM40, TOP2A, TOX4, TP53INP2, TPD52L2, TPRA1, TPRG1L, TPX2, TRADD, TRAFD1, TRAIP, TRANK1, TRAPPC11, TRAPPC2, TRAPPC6A, TRAPPC8, TREM1, TREM2, TRIB1, TRIM2, TRIM36, TRIM37, TRIM45, TRIM59, TRIM68, TRIOBP, TRIP11, TRIQK, TRIR, TRMT6, TROAP, TRPT1, TSLIG3A, TSLIG3C, TSPAN13, TSPAN3, TSPAN31, TSPAN33, TSPAN5, TSPYL2, TSSK1B, TTC12, TTC9C, TTF2, TTI2, TTLL5, TUBA1A, TUBA1B, TUBA1C, TUBA3E, TUBB, TUBB4B, TXNIP, TXNL1, TXNL4B, TYK2, TYSND1, TYW1, UACA, UBALD2, UBB, UBD, UBE2B, UBE2G2, UBE2QL1, UBE2S, UBE2U, UBFD1, UBN2, UBP1, UBTD1, UBXN11, UFD1, UGP2, UHRF1, UNC13B, UNCX, UPF2, UQCC1, UQCC3, USF3, USHBP1, USP1, USP10, USP14, USP16, USP2, USP32, USP39, USP49, USP54, UVRAG, VAMP1, VASH2, VCP, VDAC3, VEZT, VKORC1L1, VMA22, VMAC, VPS13C, VPS16, VPS26B, VPS37C, VPS53, VSIG10L, WARS1, WBP1, WDR12, WDR17, WDR19, WDR25, WDR46, WDR59, WDR82, WFS1, WHR1, WLS, WNT3, XAB2, XRCC3, XRCC4, YBX2, YDJC, YIF1B, YJU2, YME1L1, YOD1, YPEL2, YPEL5, YTHDC2, YWHAB, YWHAQ, ZBTB5, ZBTB9, ZC3H14, ZCCHC17, ZCCHC2, ZDHHC24, ZFAND4, ZFP3, ZFYVE19, ZFYVE21, ZFYVE9, ZIC1, ZIC3, ZIC5, ZKSCAN8, ZMAT4, ZMYND19, ZMYND8, ZNF213, ZNF217, ZNF263, ZNF274, ZNF280B, ZNF281, ZNF287, ZNF311, ZNF322, ZNF367, ZNF37A, ZNF444, ZNF516, ZNF526, ZNF574, ZNF597, ZNF608, ZNF654, ZNF687, ZNF775, ZNF784, ZNF8, ZNF814, ZNF827, ZNF830, ZNHIT3, ZNRF2, ZRANB1, ZSCAN2, ZSCAN26, ZSWIM1, ZSWIM3, ZSWIM4

Column: 41467_2020_18508_MOESM11_ESM.xlsx-8cell_NFY-Unnamed_2
Caption: they translocate into the nucleus at the early 1-cell stage in mice39 and the 4-to-**8**  Supplementary Data 8
Genes (1972): AAMP, AARS1, AARS2, AASDHPPT, AASS, ABAT, ABCB1, ABCB6, ABCC1, ABHD12, ABHD17B, ABHD4, ABTB2, ACACA, ACACB, ACAD10, ACAP2, ACAT2, ACBD4, ACBD7, ACOT1, ACOT2, ACTL6A, ACTN1, ACTN3, ACTR3B, ACTR3C, ACVR2A, ACYP1, ADAM9, ADAMTS17, ADARB2, ADGRG7, ADIPOQ, ADISSP, ADK, ADNP2, AFMID, AGAP2, AGFG2, AGO4, AGPAT5, AGR2, AGRN, AIFM1, AIMP2, AIP, AIRIM, AJAP1, AK2, AK4, AKAP7, AKIP1, AKR1B1, AKT1S1, AKTIP, ALAD, ALDH16A1, ALDH1A1, ALDH1B1, ALDH3A2, ALDH4A1, ALDH6A1, ALG3, ALG9, ALKBH2, ALKBH6, ALPK2, ALPK3, AMD1, AMER1, ANAPC15, ANKRD12, ANKRD16, ANKRD27, ANKRD37, ANKRD39, ANKRD44, ANKRD54, ANKRD9, ANKS3, ANXA9, AP2A1, AP3M1, AP3M2, AP4B1, APH1A, APOO, APPL1, ARAF, ARHGAP11A, ARHGAP11B, ARHGAP17, ARHGAP21, ARHGAP26, ARHGAP29, ARHGAP33, ARHGAP5, ARHGEF10, ARHGEF5, ARID4A, ARL16, ARL17A, ARL17B, ARL2, ARL2BP, ARL4D, ARL6IP6, ARLN, ARMC1, ARNT, ARRB1, ARRDC1, ARRDC4, ARSK, ARVCF, ASB15, ASF1A, ASF1B, ASPHD1, ASPM, ASPSCR1, ATF4, ATF7IP, ATF7IP2, ATG2A, ATG4C, ATOSB, ATP1B3, ATP6AP1, ATP6V1E2, ATP8B3, AURKA, AURKB, AVPI1, B3GALNT2, B3GALT6, B4GALNT4, B9D2, BABAM1, BACC1, BAD, BAHD1, BAIAP2, BAMBI, BCAS3, BCAT2, BCKDHB, BCL2L1, BCL2L11, BCL7B, BCLAF3, BDH1, BEND3, BEND5, BHLHE22, BICRAL, BLCAP, BLOC1S1, BLOC1S3, BMAL1, BMP8A, BMP8B, BMPER, BMX, BNIP3L, BOD1L1, BOLA3, BOLL, BORA, BORCS8, BRAP, BRCA1, BRD2, BRD8, BRIP1, BRMS1L, BTBD3, BTN2A2, BUB1B, BUD23, C10orf143, C12orf43, C14orf93, C18orf54, C1GALT1C1, C1orf54, C22orf39, C2orf69, C2orf76, C3orf18, C4orf17, C4orf46, C6orf62, C9orf50, C9orf85, CABIN1, CABLES2, CABS1, CACNA1G, CADM1, CALU, CAMKK1, CANX, CAPN1, CARMIL1, CASP2, CASP6, CASZ1, CAT, CATSPER2, CBLN1, CBX5, CBX8, CBY2, CCDC116, CCDC126, CCDC159, CCDC182, CCDC186, CCDC191, CCDC27, CCDC60, CCDC61, CCDC66, CCDC77, CCDC82, CCDC88C, CCHCR1, CCL28, CCN2, CCNA1, CCNA2, CCNB1, CCND1, CCNF, CCNG1, CCNI, CCNJ, CCNJL, CCNYL1, CCT4, CCT6A, CCT6B, CCT7, CD164, CD200R1, CD200R1L, CD5L, CDA, CDC23, CDC25A, CDC25C, CDC42EP2, CDC45, CDC6, CDC73, CDCA2, CDCA8, CDH1, CDH18, CDH20, CDH3, CDH6, CDH9, CDK2AP2, CDK5RAP3, CDKL5, CDKN1C, CDKN3, CDNF, CDS2, CELF6, CELSR3, CENPA, CENPF, CENPI, CENPL, CENPM, CENPP, CEP131, CEP20, CEP44, CEP55, CEP57, CEP68, CEP89, CERS6, CETN2, CFAP119, CFAP161, CFAP20DC, CFAP36, CFAP43, CFAP90, CGGBP1, CGRRF1, CHAC1, CHCHD3, CHCHD5, CHD1, CHEK2, CHKB, CHLSN, CHRNA3, CHST14, CHTF18, CHURC1-FNTB, CIART, CIB1, CIC, CIDEB, CIRBP, CITED4, CKM, CKS2, CLEC16A, CLPTM1, CLSPN, CLTA, CLXN, CMA1, CNBP, CNDP2, CNN3, CNNM2, CNOT1, CNOT3, CNPY3, CNPY4, CNTLN, CNTN1, COIL, COMMD10, COPRS, COPZ1, COQ10B, COQ6, COQ8A, COQ8B, CORO7, CORO7-PAM16, COX14, COX6A2, COX8A, CPEB4, CPNE3, CPT1A, CPTP, CPVL, CREB3L2, CREB5, CREBL2, CREBRF, CREG1, CRIPT, CRKL, CRTAC1, CRY1, CRYBG2, CRYGC, CRYGN, CRYZL1, CSKMT, CSTF1, CTBP2, CTDSPL, CTH, CTNNBL1, CTNS, CTPS1, CTSB, CTSL, CTTNBP2NL, CTU2, CUL3, CUTA, CXorf49, CXorf49B, CXorf58, CYB561D1, CYB5B, CYLD, CYP2J2, CYP2R1, CYP2U1, CYP46A1, CYP4X1, DAAM2, DAG1, DARS2, DBI, DBN1, DBX1, DCAF11, DCAF15, DCAF4, DCAF4L2, DCDC2, DCLRE1B, DCTN5, DCTPP1, DCXR, DDA1, DDIT3, DDR2, DDT, DDTL, DDX18, DDX19A, DDX19B, DDX4, DDX46, DDX49, DDX50, DDX54, DDX55, DDX56, DEDD2, DEK, DEPDC1, DEPDC1B, DERL2, DERL3, DEXI, DGAT1, DGCR2, DHCR7, DHDH, DHRS7B, DHTKD1, DHX38, DHX9, DICER1, DIMT1, DLGAP5, DLX1, DLX3, DLX6, DMAC2, DMRTC2, DNAAF8, DNAAF9, DNAI3, DNAJB1, DNAJB11, DNAJB4, DNAJB5, DNAJC17, DNAJC30, DNAJC4, DNAJC5, DNM2, DOHH, DOK6, DOLPP1, DPEP1, DPF1, DPH2, DPH3, DPH6, DPPA3, DPY19L1, DRC10, DRC3, DSTN, DTL, DTWD2, DUS1L, DUSP19, DUSP23, DUSP26, DUSP28, DUSP6, DXO, DYNC1I1, DYNLRB1, E2F1, E2F7, E2F8, EAF2, EBAG9, EBP, ECE1, ECT2, EDEM1, EDEM3, EEA1, EEF1AKMT4, EEIG1, EFCAB11, EFCAB12, EFNA4, EFNA5, EGLN1, EGR1, EHBP1, EHD1, EHD4, EIF2AK3, EIF3M, EIF4G2, ELAC2, ELAVL1, ELAVL2, ELAVL3, ELK1, ELL2, ELMO1, ELMOD2, ELOVL3, ELOVL4, ELP4, EMC9, EMCN, EML5, EMX2, ENC1, ENO1, ENOPH1, ENOSF1, ENOX2, ENPP4, ENSA, ENTPD7, EOMES, EPAS1, EPB41L5, EPC2, EPHB2, EPHX1, EPHX3, EPOR, ERC2, ERCC8, ERG28, ERICH1, ESRRG, ESYT1, ETF1, ETFA, ETFDH, ETV4, EVI5, EXPH5, EYA3, F8A3, FAABTP, FAAH, FAAP24, FABP5, FADS2, FAHD1, FAM110A, FAM117A, FAM161B, FAM171A1, FAM204A, FAM20B, FAM221A, FAM3C, FAM76B, FANCL, FANCM, FAR1, FARP2, FASTKD3, FBLN7, FBXL16, FBXO11, FBXO2, FBXO24, FBXO6, FBXO8, FCGR2A, FCGR2B, FDFT1, FDPS, FDXR, FECH, FER, FEZ2, FGD6, FGFR2, FGGY, FHIP1B, FIBP, FICD, FIS1, FKBP14, FKBP15, FKBP1A, FKBP1B, FKBP1C, FKBP3, FKBP8, FKBPL, FLACC1, FLVCR1, FLYWCH1, FMC1-LUC7L2, FNBP4, FNIP2, FNTB, FOLH1, FOSB, FOXC2, FOXE1, FOXM1, FOXRED1, FPGS, FRMD8, FSTL1, FTL, FUZ, G3BP2, GABRG1, GALNT17, GALR1, GAN, GANAB, GART, GAS2, GAS2L3, GATA6, GATAD2A, GATM, GBA1, GBF1, GBX2, GCA, GCAT, GCDH, GCM1, GDE1, GET1-SH3BGR, GET4, GFPT2, GFRA1, GGNBP2, GIMAP1, GINM1, GINS4, GLB1L, GLCCI1, GLIS1, GLO1, GLRA3, GLRX5, GLUL, GMPPB, GNA12, GNA14, GNAI2, GNB2, GNG4, GNL1, GOLGA3, GOLPH3L, GOLT1B, GORAB, GOT1, GOT2, GPC3, GPC4, GPN1, GPR108, GPR137, GPR137C, GPR155, GPR3, GPR39, GPX4, GRAMD2A, GRAMD2B, GRHL1, GRHL2, GSK3B, GSTM4, GSTO1, GTF2E1, GTF2F1, GTF2F2, GTF2H2, GTF2H2C, GTF2I, GTF3C5, GTPBP1, GTSE1, GUCY1B1, GYS1, GZF1, H1-4, H2AB1, H2AB2, H2AB3, H2AC1, H2AC11, H2AC13, H2AC16, H2AC21, H2AC25, H2AJ, H2AX, H2AZ2, H2BC11, H2BC15, H2BC18, H2BC21, H2BC26, H2BC3, H2BC5, H2BW1, H2BW2, H3-3A, H3-4, H3C10, H3C6, H4C3, H4C9, HABP4, HADH, HAGH, HAPLN1, HAUS3, HAUS7, HBA1, HBA2, HBP1, HDAC10, HEATR4, HEMK1, HERC2, HERC5, HESX1, HEXIM1, HEXIM2, HEY1, HEY2, HGH1, HGS, HHAT, HIF3A, HINT2, HIP1, HIPK2, HIRA, HJURP, HJV, HLA-DOB, HLTF, HLX, HMG20A, HMG20B, HMGB2, HMGCR, HMGCS1, HMGN1, HMGN5, HMMR, HMX1, HNRNPA1, HNRNPAB, HNRNPDL, HNRNPK, HNRNPL, HNRNPR, HNRNPUL1, HNRNPUL2, HOOK1, HORMAD2, HOXB9, HOXC13, HOXC6, HOXC9, HPRT1, HS3ST3B1, HSCB, HSD17B12, HSD17B2, HSD17B7, HSP90B1, HSPA14, HSPA1A, HSPA1B, HSPA1L, HSPA2, HSPA5, HSPA8, HSPA9, HTATIP2, HTR2B, HYAL2, HYCC1, HYKK, HYLS1, HYOU1, IBA57, ID2, ID4, IDH3G, IDI1, IDNK, IER3IP1, IER5, IFFO1, IFI27L2, IFT122, IFT140, IFT20, IFT25, IFT27, IFT74, IGFBPL1, IGSF9B, IHO1, IL1RAP, IL6, IL6ST, ILDR1, ILF2, ILF3, ILKAP, IMMP1L, IMMT, IMP4, INA, ING1, INSIG2, INSM2, INTS1, INTS11, INTS7, INTU, IP6K1, IPO7, IQCB1, IRF1, IRS2, IRS4, ISCA2, ISL1, ISY1, ISY1-RAB43, ITGAE, ITGBL1, ITSN1, IVD, JADE1, JPT1, JRKL, JUN, KANSL1, KANSL1L, KANSL2, KANSL3, KAT6B, KAT7, KATNB1, KBTBD4, KBTBD8, KCNC3, KCNJ10, KCNJ11, KCNJ2, KCNK1, KCNN2, KCNN3, KCNT2, KCTD6, KCTD7, KCTD9, KDM3A, KDM5B, KDM6B, KDM8, KGD4, KHDC3L, KHDRBS2, KHSRP, KIAA1143, KIF11, KIF18A, KIF18B, KIF20A, KIF23, KIF24, KIF2C, KIF4A, KIF5B, KIFBP, KLF11, KLF6, KLF7, KLF9, KLHDC10, KLHDC4, KLHL24, KLHL3, KLHL42, KLK13, KLK7, KLK8, KMT2E, KMT5A, KMT5B, KMT5C, KNTC1, KPNA2, KPNA4, KPNB1, KXD1, LAPTM4A, LARP4B, LBR, LCA5, LCLAT1, LCMT1, LENG1, LFNG, LGALS4, LGALS8, LHX1, LIAS, LIN52, LIPA, LMAN1, LMAN2L, LMLN, LOC101059915, LOC127814297, LPGAT1, LRCH4, LRP8, LRRC14, LRRC19, LRRC20, LRRC42, LRRC45, LRRC49, LRRC74B, LSM14B, LSM5, LTBP4, LYPD4, LYPD6, LYRM2, LYRM9, MAB21L1, MACO1, MAEA, MAEL, MAML1, MAN1A1, MAN2B1, MAP1A, MAP2K1, MAP3K12, MAP3K3, MAP3K7CL, MAP3K9, MARCKS, MARK3, MASTL, MATCAP1, MAU2, MBD3L2, MBD3L2B, MBD3L3, MBD3L4, MBD3L5, MBD4, MBIP, MBNL2, MCCC1, MCCC2, MCEE, MCM10, MCM3, MCM5, MCM6, MDC1, MECP2, MED13L, MED19, MED29, MED30, MED8, MEFV, MEGF9, MEIOC, MEIS1, METRN, METTL15, METTL27, MEX3C, MFAP5, MFSD11, MFSD12, MIER3, MIIP, MIPEP, MIS12, MKI67, MKRN3, MLEC, MLLT10, MLXIP, MLYCD, MMAB, MMD, MMP13, MMS19, MN1, MOB1A, MOB1B, MOCS1, MON2, MORC2, MOSPD3, MOV10L1, MPC1, MPHOSPH10, MPHOSPH6, MPHOSPH8, MPL, MPND, MPP7, MPZL1, MRGBP, MRPL18, MRPL32, MRPL40, MRPL41, MRPL51, MRPS12, MRPS17, MRPS18B, MSH2, MSH4, MSH5, MSH6, MSL3, MSMO1, MSRB1, MST1R, MSX2, MTF2, MTFP1, MTFR2, MTHFD1, MTHFD2, MTMR4, MTO1, MTOR, MTR, MTRR, MVD, MVK, MX1, MXD1, MYBL1, MYO1B, MYO1C, MYO5C, MZT1, NAA10, NAA11, NAA16, NAA60, NABP1, NABP2, NADK2, NAIF1, NANOS1, NAP1L4, NAPA, NARF, NAV2, NBR1, NCAPD2, NCAPD3, NCAPG, NCAPH, NCOA2, NDE1, NDFIP2, NDST2, NDUFA11, NDUFA6, NDUFAF2, NDUFAF8, NDUFS3, NDUFS5, NDUFV3, NEK2, NEK7, NELL2, NETO2, NEUROD4, NFATC2IP, NFE2L1, NFYA, NFYC, NGRN, NHERF1, NHLRC3, NICN1, NIM1K, NIPBL, NKX3-1, NKX6-1, NLK, NLRP9, NMT1, NNT, NOL8, NOP56, NPC2, NPR1, NQO1, NQO2, NR1D1, NR2C2, NR3C2, NRDC, NRG3, NSDHL, NSMCE1, NUAK2, NUBP2, NUCKS1, NUCLEOLIN, NUDC, NUDT16L1, NUDT19, NUDT22, NUMB, NUP210L, NUP214, NUP88, NUS1, NXT1, NXT2, OARD1, OAS2, OAZ1, ODAD3, ODF2, ODF2L, OFD1, OGG1, OGT, OIP5, OLA1, OLIG2, ORC3, ORMDL1, ORMDL2, OS9, OSBP, OSBPL5, OSTF1, OTUD5, OTUD6B, OXSR1, P2RX6, P2RY1, P3R3URF-PIK3R3, P4HB, PABIR2, PACRGL, PACS2, PAF1, PAFAH2, PAICS, PAIP2B, PAK4, PALB2, PALS1, PANK3, PAPOLA, PARD6B, PARP11, PARS2, PATJ, PAX3, PAX4, PAX5, PBX3, PC, PCBP3, PCDH10, PCDH11X, PCDH11Y, PCDH18, PCDH19, PCDH9, PCF11, PCIF1, PCLAF, PCNA, PCNT, PCSK5, PCYT2, PDCD2, PDCD4, PDCD5, PDE1B, PDE3B, PDE4A, PDE4D, PDE9A, PDIA3, PDIA4, PDIA6, PDIK1L, PDK4, PDP1, PDSS1, PDXP, PDZD11, PDZD8, PEAK1, PEDS1, PER1, PER3, PET100, PEX16, PEX2, PFDN6, PFKFB2, PFKFB3, PFKM, PGLYRP3, PGLYRP4, PGM3, PGP, PHB1, PHF1, PHF6, PHKG2, PHLPP2, PHOSPHO1, PHTF2, PIF1, PIGA, PIGF, PIGS, PIH1D1, PIK3C2A, PIK3CB, PIK3R3, PIM2, PIMREG, PIP4P1, PIP5K1A, PIP5KL1, PITPNM1, PITX2, PKD2L1, PKHD1, PKM, PKMYT1, PKP4, PLCD3, PLCG1, PLEKHA8, PLEKHD1, PLEKHF2, PLEKHO2, PLIN5, PLPBP, PLPP1, PMS1, PMS2, PNKP, PNN, PNPLA6, PNPLA7, PNPO, PNRC2, POC1B, POC5, POGZ, POLD2, POLD4, POLDIP3, POLG, POLR1H, POLR3E, POLR3H, POLR3K, POMGNT1, POMT2, PORCN, POU3F3, PPARD, PPAT, PPFIA3, PPFIBP1, PPIB, PPIF, PPIP5K1, PPM1D, PPM1G, PPM1J, PPM1K, PPP1R10, PPP1R3B, PPP1R3C, PPP1R3F, PPP2R5A, PPP2R5D, PPP2R5E, PPP3CA, PPP4C, PPP6R3, PQBP1, PRADC1, PRAME, PRCP, PRDM13, PRDM7, PRDM9, PRKACA, PRKAR1A, PRKCSH, PRMT6, PRMT9, PRNP, PROKR2, PROSER1, PRP4K, PRPF40A, PRPF40B, PRPSAP2, PRR11, PRR15, PRR3, PSAT1, PSMA2, PSMA5, PSMD4, PSME3, PSME3IP1, PSRC1, PSTK, PTCH1, PTMA, PTOV1, PTP4A1, PTPDC1, PTPN1, PTPN18, PTPN6, PTPRR, PWWP2A, PXMP4, PYCR2, QPCTL, QRICH1, QTRT1, QTRT2, RAB1A, RAB2B, RAB39A, RAB3D, RAB40C, RAB6A, RABL3, RAD54B, RALGPS1, RANGRF, RAP2A, RAP2B, RARS2, RASA3, RASSF1, RASSF4, RASSF7, RAVER1, RBL2, RBM10, RBM14, RBM15, RBM27, RBM4, RBM4B, RBM5, RBM8A, RBMXL2, RBMXL3, RBPMS2, RCN2, RCN3, RDH11, REC8, RECK, RECQL, RECQL5, REEP1, RFWD3, RFX7, RFXANK, RGS7BP, RGS9BP, RHBG, RHEB, RHNO1, RHOA, RHOBTB3, RHOF, RHPN1, RIN3, RITA1, RMND5A, RMND5B, RNF13, RNF181, RNF26, RNF38, RNF40, RNF41, RNF6, RNF7, RNFT2, RNPC3, ROGDI, RORB, RP2, RPA3, RPAIN, RPL14, RPL18A, RPL35A, RPLP0, RPLP1, RPLP2, RPN1, RPP38, RPRD2, RPS11, RPS12, RPS16, RPS29, RPS6KA2, RPS6KA5, RPS6KL1, RPUSD1, RPUSD3, RRM2, RRN3, RSPRY1, RSRC2, RSRP1, RSU1, RTL6, RTN2, RTN4, RTRAF, RUBCN, RUFY3, RUMY1, RUMY2, RUMY3, RUMY4, RUNDC3A, RUNDC3B, RUVBL1, RUVBL2, RWDD2A, RWDD4, SACK1D, SAMD4B, SAP130, SAP30BP, SAP30L, SAPCD2, SARS2, SAT1, SAXO6, SBDS, SCAI, SCD, SCFD2, SCIN, SCLY, SCN1A, SDF2L1, SDF4, SEC11A, SEC23B, SEL1L, SELENOO, SELENOS, SENP1, SERPINB5, SERTAD3, SESN3, SETD3, SETMAR, SETX, SEZ6L2, SF1, SFR1, SGIP1, SH2D4B, SH3BGR, SH3D19, SHC3, SHC4, SHE, SHOC2, SHPK, SHROOM3, SIGMAR1, SIK2, SIM1, SIMC1, SIX1, SIX5, SIX6, SKA2, SKAP1, SKOR2, SLAIN1, SLC11A2, SLC12A1, SLC13A4, SLC16A10, SLC16A12, SLC16A13, SLC1A2, SLC1A4, SLC1A5, SLC20A1, SLC25A17, SLC25A25, SLC25A26, SLC25A28, SLC25A29, SLC25A3, SLC25A35, SLC25A37, SLC25A38, SLC25A44, SLC26A6, SLC2A6, SLC2A8, SLC30A1, SLC30A6, SLC30A9, SLC33A1, SLC35G2, SLC39A12, SLC39A9, SLC43A2, SLC46A2, SLC47A2, SLC4A1AP, SLC51A, SLC9A6, SLC9A9, SLC9B2, SLCO4A1, SMAD2, SMAD6, SMAP2, SMC2, SMC5, SMG7, SNAI1, SNAI3, SNCA, SND1, SNRNP25, SNRNP40, SNRPA1, SNRPF, SNU13, SNUPN, SNX1, SNX25, SON, SORBS1, SORT1, SOX4, SOX6, SP1, SP3, SP4, SP5, SPAG5, SPAG7, SPATA24, SPCS3, SPDYA, SPDYC, SPDYE1, SPDYE13, SPDYE14, SPDYE15, SPDYE16, SPDYE17, SPDYE2, SPDYE21, SPDYE2B, SPDYE3, SPDYE4, SPDYE5, SPDYE6, SPDYE8, SPDYE9, SPINDOC, SPON2, SPOUT1, SPRING1, SPSB3, SPTSSA, SQLE, SREBF1, SREBF2, SRF, SRGAP2, SRGAP2B, SRGAP2C, SRM, SRPRA, SRSF2, SRSF3, SRSF6, SSB, SSBP3, SSR4, SSU72L1, SSU72L2, SSU72L3, SSU72L4, SSU72L5, SSU72L6, SSX1, SSX2, SSX2B, SSX3, SSX4, SSX4B, SSX5, SSX7, ST3GAL5, ST8SIA3, STAM, STARD6, STC2, STEEP1, STIM1, STIP1, STK11, STK16, STK35, STK4, STMN4, STON2, STPG1, STRA8, STRAP, STRIP2, STX5, STX6, STXBP5, SUCO, SUGP1, SUMO4, SUN1, SUN2, SUPT4H1, SUPT7L, SVIP, SYCE3, SYCP3, SYNGAP1, SYNM, TADA2B, TAF1, TAF11L10, TAF11L11, TAF11L12, TAF11L13, TAF11L14, TAF11L2, TAF11L3, TAF11L4, TAF11L5, TAF11L6, TAF11L7, TAF11L8, TAF11L9, TAF1A, TAF1B, TAF1C, TAF1L, TAF6, TAF6L, TAF8, TARBP2, TARS2, TBC1D1, TBC1D10A, TBC1D10B, TBC1D15, TBC1D17, TBC1D32, TBP, TBX18, TCERG1, TCF19, TCP1, TCTA, TDRD3, TDRD9, TDRKH, TECPR1, TECR, TEF, TENM3, TENT4A, TENT5B, TEPSIN, TERB2, TERF2IP, TESK1, TESK2, TEX101, TEX13C, TEX13D, TEX264, TFB1M, THAP10, THAP9, THG1L, THUMPD2, TICRR, TIFA, TIGAR, TIGD3, TIMM17B, TK1, TK2, TLE1, TLE4, TLE6, TM2D2, TM4SF1, TMA7, TMA7B, TMED9, TMEFF2, TMEM170B, TMEM184C, TMEM200B, TMEM205, TMEM218, TMEM232, TMEM25, TMEM256, TMEM60, TMEM63B, TMEM67, TMEM86A, TMEM97, TMSB15A, TMSB15B, TMSB15C, TMT1A, TMTC4, TMX2, TNFAIP1, TNFRSF13C, TNFRSF18, TNKS, TNPO2, TNPO3, TOB1, TOE1, TOM1L1, TOM1L2, TOMM20L, TOMM40, TOP2A, TOX4, TP53INP2, TPD52L2, TPRA1, TPRG1L, TPX2, TRADD, TRAFD1, TRAIP, TRANK1, TRAPPC11, TRAPPC2B, TRAPPC6A, TRAPPC8, TREM1, TREM2, TRIB1, TRIM2, TRIM36, TRIM37, TRIM45, TRIM59, TRIM68, TRIOBP, TRIP11, TRIQK, TRIR, TRMT6, TROAP, TRPT1, TSLIG2, TSLIG3A, TSLIG3C, TSPAN13, TSPAN3, TSPAN31, TSPAN33, TSPAN5, TSPYL2, TSSK1B, TTC12, TTC9C, TTF2, TTI2, TUBA1B, TUBA1C, TUBA3D, TUBB4B, TXNIP, TXNL1, TXNL4B, TYK2, TYSND1, TYW1, TYW1B, UACA, UBALD2, UBB, UBD, UBE2B, UBE2G2, UBE2QL1, UBE2S, UBE2U, UBFD1, UBN2, UBP1, UBTD1, UBTFL1, UBXN11, UFD1, UGP2, UHRF1, UNC13B, UNCX, UPF2, UQCC1, UQCC3, USF3, USHBP1, USP1, USP10, USP14, USP16, USP2, USP32, USP39, USP49, USP54, USP6, UVRAG, VAMP1, VASH2, VCP, VDAC3, VEZT, VKORC1L1, VMA22, VMAC, VPS13C, VPS16, VPS26B, VPS37C, VPS53, VSIG10L, WARS1, WBP1, WDR12, WDR17, WDR19, WDR25, WDR46, WDR59, WDR82, WFS1, WHR1, WLS, WNT3, XAB2, XRCC3, XRCC4, YBX2, YDJC, YIF1B, YJEFN3, YJU2, YME1L1, YOD1, YPEL2, YTHDC2, YWHAB, YWHAQ, ZBTB5, ZBTB9, ZC3H14, ZCCHC17, ZCCHC2, ZDHHC24, ZFAND4, ZFP3, ZFP91, ZFYVE19, ZFYVE21, ZFYVE9, ZIC1, ZIC3, ZIC5, ZKSCAN8, ZMAT4, ZMYND19, ZMYND8, ZNF213, ZNF217, ZNF263, ZNF274, ZNF280B, ZNF281, ZNF287, ZNF311, ZNF322, ZNF367, ZNF37A, ZNF444, ZNF516, ZNF526, ZNF574, ZNF597, ZNF608, ZNF654, ZNF687, ZNF768, ZNF784, ZNF8, ZNF827, ZNF830, ZNHIT3, ZNRF2, ZRANB1, ZSCAN2, ZSCAN26, ZSWIM1, ZSWIM3, ZSWIM4
